Paper: PMC7959530 (part 4 of 6)
Gene lists read by software from the paper's tables and supplementary files (Rummagene). Names were converted to human gene symbols, whatever the organism studied; row order is not kept.

Column: pnas.2009206117.sd01.xlsx-TF_R2_50_-_norm-Gene_Symbol
Genes (2294): AAAS, AARS1, AARS2, AASDHPPT, AATF, ABCB7, ABCC1, ABCC4, ABCD3, ABCE1, ABCF1, ABCF2, ABHD10, ABHD12, ABHD6, ABI1, ABI2, ABLIM1, ACAA1, ACACA, ACAD9, ACADM, ACAT1, ACAT2, ACBD3, ACIN1, ACLY, ACO2, ACOT2, ACP1, ACSL3, ACSL4, ACTB, ACTC1, ACTL6A, ACTN1, ACTN4, ACTR1B, ACTR3, ACVR1B, ACVR2A, ADAM10, ADAM15, ADAM17, ADAM22, ADAM9, ADAR, ADD1, ADD3, ADIPOR1, ADIPOR2, ADSS2, AFAP1, AFF4, AFG2A, AFG2B, AGK, AGPAT1, AGPS, AGTRAP, AHCTF1, AHCY, AHCYL1, AHNAK, AHR, AHSA1, AIFM1, AIMP2, AIP, AIRE, AK2, AKAP1, AKAP12, AKAP17A, AKAP8, AKAP8L, ALB, ALCAM, ALDH18A1, ALDH2, ALDH3A2, ALDH5A1, ALDOA, ALDOC, ALKBH5, ALPL, ALYREF, AMOT, AMPD2, ANAPC7, ANK3, ANKLE2, ANLN, ANO6, ANP32A, ANP32E, ANTXR1, ANTXR2, ANXA11, ANXA2, ANXA5, ANXA6, ANXA7, AP1G1, AP2A1, AP2A2, AP2B1, AP2M1, AP2S1, AP3B1, AP3D1, APEX1, APH1A, API5, APLP2, APMAP, APOBEC3B, APOBEC3C, APOL2, APOOL, APP, APRT, ARF3, ARF4, ARF5, ARF6, ARFGAP1, ARFGAP3, ARGLU1, ARIH2, ARL1, ARL15, ARL6IP1, ARL6IP5, ARL8A, ARL8B, ARMC1, ARMC10, ARMCX3, ARPC3, ARRB2, ARV1, ARVCF, ASCC1, ASCC2, ASCC3, ASH2L, ASIC1, ASNS, ATAD1, ATAD2, ATAD2B, ATAD3A, ATAD3B, ATAD5, ATG3, ATG9A, ATL2, ATL3, ATP11C, ATP13A1, ATP1A1, ATP1B1, ATP1B3, ATP2A2, ATP2B1, ATP2B4, ATP2C1, ATP5F1A, ATP5F1B, ATP5MC2, ATP5ME, ATP5MF, ATP5PB, ATP5PD, ATP5PO, ATP6AP1, ATP6V0A1, ATP6V0A2, ATP6V0D1, ATP6V1A, ATP6V1B2, ATP6V1G1, ATP6V1H, ATPAF1, ATRN, ATXN2, ATXN2L, AUP1, AURKA, AURKB, B2M, BAG2, BAG3, BAG4, BAG5, BAIAP2, BAIAP2L1, BAK1, BANF1, BAZ1A, BAZ1B, BAZ2A, BCAM, BCAP31, BCAS2, BCL2L12, BCL2L13, BCLAF1, BCOR, BEND3, BEST4, BET1, BGN, BID, BLM, BMS1, BOP1, BPTF, BRAF, BRAT1, BRCA2, BRD9, BRIX1, BROX, BSG, BTBD2, BTN2A1, BTN3A2, BUB1B, BUB3, BZW1, C12orf43, C1QBP, C1orf35, C3, C3orf38, C3orf52, C5orf24, C8orf33, CA12, CAAP1, CACNA2D1, CACUL1, CACYBP, CADM1, CADM4, CALR, CALU, CAMK2D, CAMLG, CAND1, CANX, CAP1, CAPN2, CAPNS1, CAPRIN1, CAPZA1, CAPZA2, CAPZB, CARM1, CARS1, CASC3, CASK, CAV1, CBX1, CBX2, CBX5, CBX8, CCAR1, CCDC124, CCDC47, CCDC59, CCDC6, CCDC71L, CCDC77, CCDC86, CCNY, CCNYL1, CCPG1, CCT2, CCT3, CCT4, CCT5, CCT6A, CCT7, CCT8, CD109, CD151, CD276, CD2AP, CD2BP2, CD40, CD44, CD46, CD47, CD55, CD58, CD59, CD63, CD81, CD9, CD99L2, CDC27, CDC37, CDC40, CDC42, CDC42EP1, CDC50A, CDC5L, CDC73, CDCA2, CDCA8, CDH2, CDK12, CDK2AP1, CDK5RAP3, CDKAL1, CDKN2A, CDS2, CDV3, CEBPZ, CELF1, CEMIP2, CENPB, CEP170, CEP43, CEP55, CEP68, CEPT1, CERS2, CERS6, CFL1, CHAMP1, CHCHD3, CHD4, CHERP, CHORDC1, CHUK, CIAO1, CIAPIN1, CIRBP, CISD1, CISD2, CIZ1, CKAP2, CKAP4, CKAP5, CKB, CLASP2, CLCC1, CLCN5, CLDND1, CLGN, CLIC1, CLINT1, CLK3, CLMN, CLNS1A, CLPB, CLTA, CLTB, CLTC, CMTM7, CNBP, CNGA4, CNN2, CNN3, CNNM3, CNNM4, CNOT1, CNOT10, CNOT12, CNOT2, CNOT3, CNOT7, CNP, CNPY2, CNTLN, CNTN1, CNTNAP2, COIL, COL18A1, COMT, COPA, COPB1, COPB2, COPE, COPG1, COPG2, COPS2, CORO1C, COX11, COX15, COX17, COX5B, COX6B1, COXFA4, CPD, CPM, CPNE1, CPNE3, CPOX, CPSF2, CPSF6, CPSF7, CPT1A, CREM, CRK, CRKL, CS, CSDE1, CSE1L, CSNK1G3, CSNK2A1, CSNK2A2, CSNK2B, CSPG5, CSRP2, CSTF2, CSTF2T, CSTF3, CTBP2, CTCF, CTDSPL2, CTNNA1, CTNNAL1, CTNNB1, CTNNBL1, CTNND1, CTPS1, CTSD, CTTN, CUL4B, CWC22, CXADR, CYB5B, CYB5R1, CYB5R3, CYC1, CYCS, CYFIP1, CYP20A1, CYP51A1, DACH1, DAD1, DAG1, DAGLB, DAP3, DARS1, DAZAP1, DBN1, DBNL, DCAF13, DCAF7, DCBLD2, DCD, DCP1A, DCTN2, DCTN4, DCUN1D3, DCXR, DDOST, DDRGK1, DDX1, DDX10, DDX17, DDX18, DDX20, DDX21, DDX24, DDX27, DDX39A, DDX39B, DDX3X, DDX41, DDX42, DDX46, DDX47, DDX5, DDX50, DDX51, DDX52, DDX54, DDX56, DDX6, DEGS1, DEK, DGKE, DHCR24, DHCR7, DHRS1, DHRS7B, DHX15, DHX29, DHX30, DHX36, DHX57, DHX9, DIABLO, DICER1, DIDO1, DKC1, DLAT, DLD, DLG1, DMD, DNAAF2, DNAJA1, DNAJA2, DNAJB11, DNAJB6, DNAJC1, DNAJC11, DNAJC16, DNAJC5, DNAJC7, DNM1L, DNTTIP2, DOCK7, DPF2, DPM1, DPY30, DPYSL2, DRG1, DRG2, DSC2, DSC3, DSG2, DSN1, DSP, DSTN, DTNA, DUS1L, DYNC1LI1, DYNLL1, DYNLL2, DYNLT1, EBNA1BP2, ECE1, ECH1, ECHS1, ECI1, ECI2, ECPAS, EDC3, EDC4, EDNRA, EEF1A1, EEF1B2, EEF1D, EEF1E1, EEF1G, EEF2, EFEMP1, EFNA3, EFNB1, EFNB2, EFNB3, EFR3A, EFTUD2, EGFL7, EGFR, EGLN1, EHBP1, EHMT1, EHMT2, EIF2A, EIF2AK2, EIF2S1, EIF2S3, EIF3A, EIF3B, EIF3CL, EIF3D, EIF3E, EIF3F, EIF3G, EIF3H, EIF3I, EIF3J, EIF3K, EIF3L, EIF3M, EIF4A1, EIF4A2, EIF4A3, EIF4B, EIF4G1, EIF4G2, EIF4G3, EIF4H, EIF5, EIF5A, EIF6, ELAC2, ELAVL1, ELAVL2, ELMOD2, ELP4, EMB, EMC1, EMC2, EMC8, EMD, ENAH, ENO1, ENPP1, EPB41, EPB41L2, EPB41L3, EPB41L5, EPHA2, EPHA4, EPHA7, EPHB2, EPHB4, EPHX1, EPRS1, ERBB2, ERCC1, ERH, ERI3, ERLIN2, ERP29, ESRRG, ESYT1, ESYT2, ETF1, ETFA, EWSR1, EXD2, EXOC1, EXOC4, EXOSC10, EXOSC3, EXOSC6, EYA3, EZH2, EZR, F11R, F13A1, F2, F5, FADS1, FADS2, FAF2, FAM120A, FAM168A, FAM171A1, FAM89A, FASN, FBL, FBLN1, FBXO22, FBXO7, FBXW11, FCF1, FDFT1, FDPS, FERMT2, FGFR1, FHL1, FHL2, FIP1L1, FKBP10, FKBP4, FKBP8, FLAD1, FLII, FLNA, FLNB, FLOT1, FLOT2, FLRT3, FLT4, FLVCR1, FMR1, FNDC3A, FNDC3B, FOXC1, FOXF1, FOXF2, FTSJ1, FTSJ3, FUBP1, FUBP3, FUNDC1, FUNDC2, FUS, FXR1, FXR2, FYN, FZD1, FZD7, G3BP1, G3BP2, G6PD, GAB1, GAK, GANAB, GAPDH, GAR1, GART, GAS1, GATA6, GCA, GCAT, GCC2, GCSH, GDI2, GDPD1, GEMIN2, GEMIN4, GEMIN5, GET4, GFM1, GFPT1, GHDC, GIGYF2, GIPC1, GJA1, GLDC, GLE1, GLO1, GLOD4, GLRX3, GLS, GLYR1, GMPS, GNA11, GNAI1, GNAI2, GNAI3, GNAQ, GNAS, GNB1, GNB1L, GNB2, GNB4, GNG12, GNL2, GNL3, GNL3L, GNPAT, GOLGA2, GOLGA3, GOLGA5, GOSR1, GOSR2, GOT2, GPAM, GPATCH4, GPC2, GPC3, GPC4, GPC6, GPD2, GPHN, GPM6B, GPRIN1, GRB2, GRSF1, GRWD1, GSPT1, GSR, GSTM3, GSTO1, GSTP1, GTF2I, GTF3C2, GTF3C3, GTF3C4, GTPBP1, GTPBP4, H1-0, H1-2, H1-3, H1-4, H1-5, H2AC20, H2AX, H2AZ1, H2BC18, H2BC26, HACL2, HADH, HADHA, HADHB, HARS1, HAT1, HAUS2, HAUS6, HAUS8, HAX1, HBD, HBS1L, HCCS, HCFC1, HDAC1, HDAC2, HDAC6, HDLBP, HEATR1, HECA, HEXIM1, HGS, HIBCH, HIC2, HIGD1A, HLA-C, HM13, HMGXB4, HMOX2, HNRNPA0, HNRNPA1, HNRNPA2B1, HNRNPA3, HNRNPAB, HNRNPC, HNRNPD, HNRNPF, HNRNPH1, HNRNPH2, HNRNPH3, HNRNPK, HNRNPL, HNRNPM, HNRNPR, HNRNPU, HNRNPUL1, HNRNPUL2, HOXA10, HOXD13, HP1BP3, HPRT1, HSD17B10, HSD17B11, HSD17B12, HSD17B4, HSD17B7, HSDL1, HSP90AA1, HSP90AB1, HSP90B1, HSPA4, HSPA4L, HSPA5, HSPA8, HSPA9, HSPB1, HSPD1, HSPE1, HSPH1, HTATSF1, HTRA2, HYAL2, HYOU1, IARS1, IARS2, IBA57, ICMT, IDH2, IDH3A, IFNGR1, IGF1R, IGF2BP1, IGF2BP2, IGF2BP3, IGSF8, IK, IL1RAP, ILF2, ILF3, IMMT, IMPDH1, IMPDH2, INA, INCENP, INF2, ING2, INPP5K, INSR, INTS3, IP6K1, IPO4, IPO5, IPO7, IPO9, IQGAP1, IQSEC1, IRAK1, IRS4, ISG20L2, ISOC2, IST1, ISYNA1, ITCH, ITGA1, ITGA2, ITGA4, ITGA5, ITGA6, ITGAV, ITGB1, ITGB3BP, ITGB5, ITIH2, ITM2B, ITPA, ITPRID2, JAGN1, JAK1, JAM2, JAM3, JUP, KARS1, KAT6A, KAT7, KBTBD7, KCTD12, KCTD5, KDELR1, KDELR2, KDM6A, KEAP1, KHDRBS1, KHDRBS3, KHNYN, KHSRP, KIAA1671, KIF22, KIF23, KIF5B, KIFC1, KLC1, KLHL11, KLRG2, KPNA1, KPNA2, KPNA3, KPNA4, KPNA5, KPNA6, KPNB1, KRAS, KRI1, KRR1, KTN1, LACTB, LAGE3, LAMB1, LAMC1, LAMP1, LAMP2, LAMTOR1, LAMTOR2, LANCL1, LANCL2, LARP1, LARP1B, LARP4, LARP4B, LARP7, LARS1, LAS1L, LASP1, LAYN, LBR, LCLAT1, LDHA, LDHB, LDLR, LEMD3, LGALS3, LGR4, LIG3, LIMA1, LIMCH1, LIMD1, LIN28B, LIN7A, LIN7C, LITAF, LMAN2, LMAN2L, LMF2, LMNA, LMNB1, LMNB2, LMO7, LNPEP, LONP1, LPCAT1, LPP, LRCH2, LRFN1, LRPPRC, LRRC1, LRRC4B, LRRC59, LRRC8A, LRRC8D, LRRFIP1, LSG1, LSM12, LSM14A, LSM2, LSM3, LSR, LSS, LTV1, LUC7L2, LUC7L3, LUM, LUZP1, LYAR, LYN, LYSMD3, LZTS2, M6PR, MACROH2A1, MACROH2A2, MAGED2, MAGOHB, MAP1B, MAP1S, MAP2K1, MAP4, MAP7D3, MAPK3, MAPRE1, MAPRE2, MARCHF5, MARCKS, MARCKSL1, MARK3, MARS2, MARVELD2, MATR3, MAVS, MAZ, MBD1, MBD3, MBOAT7, MCAM, MCCC1, MCCC2, MCM3, MCM5, MCM6, MCTS1, MDC1, MDH2, MDN1, ME2, MEAF6, MECP2, MED1, MED8, MEIS2, MEPCE, MET, METAP1, METTL2B, MFAP3, MFAP3L, MFAP4, MFF, MFGE8, MFN1, MGA, MGARP, MGRN1, MGST1, MGST3, MIA3, MICA, MICALL1, MICOS13, MICU1, MIF, MIOS, MIS18A, MITD1, MKI67, MKRN2, MMP15, MMS19, MOB4, MOXD1, MPDZ, MPG, MPHOSPH8, MPND, MPP1, MPP2, MPP7, MPRIP, MPV17, MPZL1, MRC2, MRPL10, MRPL12, MRPL28, MRPL37, MRPL39, MRPS30, MSH2, MSI1, MSI2, MSL1, MT-CO1, MT-CO2, MTA2, MTARC1, MTCH1, MTCH2, MTDH, MTHFD1L, MTREX, MTX1, MTX2, MXRA7, MXRA8, MYADM, MYBBP1A, MYH10, MYH9, MYL6, MYO19, MYO1B, MYO1C, MYO1D, MYO6, NAA15, NAA40, NAGS, NAP1L1, NAPA, NAPG, NASP, NAT10, NBN, NCAM1, NCAPD2, NCAPD3, NCAPG2, NCAPH, NCAPH2, NCBP1, NCDN, NCKAP1, NCOA5, NCR3LG1, NCSTN, NDEL1, NDNF, NDRG1, NDRG2, NDUFA5, NDUFB10, NDUFB11, NDUFS1, NDUFS2, NDUFS7, NEDD4L, NEFL, NEFM, NENF, NEO1, NFXL1, NFYB, NGFR, NHLRC2, NHP2, NIBAN2, NIP7, NIPBL, NIPSNAP1, NISCH, NIT1, NKAP, NKRF, NKX2-1, NMD3, NME1, NME3, NMT2, NOB1, NOC2L, NOC3L, NOL10, NOL11, NOL6, NOL7, NOL8, NOL9, NOLC1, NOM1, NOMO2, NONO, NOP16, NOP2, NOP56, NOP58, NOSIP, NOTCH2, NPM1, NPTN, NR2F1, NR2F2, NRAS, NRP1, NRP2, NRXN1, NSDHL, NSF, NSL1, NSRP1, NSUN2, NSUN5, NT5DC1, NT5DC2, NUBP2, NUCLEOLIN, NUDC, NUDT21, NUFIP2, NUMA1, NUMB, NUP107, NUP133, NUP153, NUP155, NUP160, NUP188, NUP205, NUP214, NUP35, NUP37, NUP50, NUP54, NUP62, NUP85, NUP88, NUP93, NUP98, NVL, NXF1, OAT, OCIAD1, OCLN, OGT, OLA1, OPA1, ORC1, ORC3, ORC5, OSBP, OSBPL11, OSBPL8, OSBPL9, OSCP1, OTUB1, P4HB, PA2G4, PABPC1, PABPC4, PACC1, PACSIN2, PAG1, PAICS, PAIP1, PAIP2, PAK1IP1, PALS1, PANX1, PARK7, PARN, PARP1, PATL1, PAXIP1, PBRM1, PBX1, PBX2, PC, PCBP1, PCBP2, PCCA, PCDH7, PCDH9, PCED1B, PCMT1, PCNA, PCYT1A, PDCD11, PDCD2L, PDCD5, PDCD6, PDCD6IP, PDCD7, PDE12, PDHA1, PDHB, PDIA3, PDIA4, PDIA6, PDLIM1, PDLIM5, PDLIM7, PDS5B, PEF1, PELO, PELP1, PERP, PES1, PEX14, PEX19, PEX3, PEX5, PFN1, PFN2, PGAM5, PGD, PGRMC1, PGRMC2, PHB1, PHB2, PHC2, PHF3, PHF5A, PHF6, PHGDH, PHIP, PHLDB1, PHPT1, PI4K2A, PI4KA, PIAS1, PICALM, PIGA, PIGS, PIGU, PIK3R1, PIK3R2, PIP5K1A, PIP5K1C, PKM, PKN2, PKP2, PLAA, PLAUR, PLCB3, PLEC, PLEKHA5, PLEKHG3, PLIN3, PLK1, PLOD1, PLRG1, PLS3, PLSCR1, PLXNA1, PLXNA2, PLXNB2, PM20D2, PML, PMPCA, PMPCB, PNN, PNO1, PNPLA6, PNPO, PODXL, PODXL2, POGZ, POLD1, POLDIP3, POLR1C, POLR1E, POLR1F, POLR1G, POLR2A, POLR2B, POLR2C, POLR2D, POLRMT, POM121, POP1, POR, PPA1, PPA2, PPAT, PPFIA1, PPFIBP1, PPHLN1, PPIA, PPIB, PPIG, PPIL1, PPIL4, PPM1F, PPM1G, PPP1CA, PPP1CB, PPP1CC, PPP1R12A, PPP1R9A, PPP1R9B, PPP2CA, PPP2R1A, PPP2R2A, PPP5C, PPRC1, PQBP1, PRAF2, PRC1, PRCC, PRDM5, PRDX1, PRDX2, PRDX3, PRDX4, PRDX5, PRDX6, PREB, PRKAA1, PRKACA, PRKAG1, PRKAR2A, PRKAR2B, PRKCI, PRKD3, PRKDC, PRMT1, PRMT3, PRMT5, PRNP, PROCR, PRP4K, PRPF19, PRPF31, PRPF38A, PRPF38B, PRPF40A, PRPF6, PRPF8, PRPS1, PRR3, PRRC1, PRRC2A, PRRC2B, PRRC2C, PRSS1, PRSS37, PSAP, PSEN1, PSIP1, PSMA2, PSMA4, PSMB1, PSMB3, PSMB7, PSMC1, PSMC2, PSMC3, PSMC4, PSMC5, PSMD2, PSMD3, PSMD4, PSME1, PSME2, PSME3, PSMF1, PSMG1, PSPC1, PTBP1, PTBP3, PTCD3, PTDSS1, PTGDR2, PTGES3, PTGFRN, PTK7, PTP4A2, PTPN1, PTPN11, PTPN12, PTPN13, PTPRF, PTPRG, PTPRK, PTPRS, PTPRU, PTRH2, PUF60, PUM1, PURA, PURB, PVR, PWP1, PXMP2, PXN, PYGL, QKI, QRSL1, RAB10, RAB11B, RAB11FIP1, RAB11FIP3, RAB13, RAB14, RAB18, RAB1A, RAB1B, RAB21, RAB24, RAB2A, RAB34, RAB35, RAB3A, RAB3B, RAB3D, RAB4A, RAB5A, RAB5B, RAB5C, RAB6A, RAB6B, RAB7A, RAB8A, RAB9A, RABL3, RAC1, RAC3, RAD21, RAD23A, RAD23B, RAD50, RAE1, RAI1, RAI14, RALA, RALB, RALBP1, RALY, RAN, RANBP1, RANBP2, RANBP6, RANBP9, RANGAP1, RAP1A, RAP1B, RAP2B, RAP2C, RARS1, RAVER1, RBBP6, RBBP7, RBFA, RBFOX2, RBM10, RBM12B, RBM15, RBM17, RBM22, RBM25, RBM26, RBM27, RBM28, RBM3, RBM39, RBM4, RBM45, RBM47, RBM5, RBM6, RBMS1, RBMX, RBMXL1, RBPJ, RCC1, RCC2, RCN1, RCN2, RDH11, RDH14, RDX, RECQL, REEP4, REEP5, REPS1, RER1, REXO4, RFC1, RFC2, RFC4, RFX1, RGPD2, RGS19, RHBDD2, RHBDF2, RHOA, RHOB, RHOG, RHOT1, RHOT2, RIF1, RIMOC1, RINT1, RMI1, RNF2, RNH1, RNMT, RNPS1, ROR1, ROR2, RP2, RPA1, RPA2, RPF2, RPL10, RPL10A, RPL11, RPL12, RPL13, RPL13A, RPL14, RPL15, RPL18, RPL18A, RPL19, RPL21, RPL22, RPL23, RPL23A, RPL24, RPL26, RPL27, RPL27A, RPL28, RPL29, RPL3, RPL30, RPL31, RPL32, RPL34, RPL35, RPL35A, RPL36, RPL36A, RPL37, RPL38, RPL4, RPL5, RPL6, RPL7, RPL7A, RPL7L1, RPL8, RPL9, RPLP0, RPLP1, RPLP2, RPN1, RPN2, RPP14, RPP30, RPRD1A, RPRD2, RPS10, RPS11, RPS12, RPS13, RPS14, RPS15, RPS15A, RPS16, RPS18, RPS19, RPS2, RPS21, RPS23, RPS24, RPS25, RPS27, RPS27A, RPS28, RPS3, RPS3A, RPS4X, RPS5, RPS6, RPS7, RPS8, RPS9, RPSA, RRAGC, RRAS2, RREB1, RRM1, RRP1, RRP12, RRP15, RRP1B, RRP7A, RRP8, RRP9, RRS1, RSF1, RSL1D1, RSPRY1, RSU1, RTN3, RTN4, RTN4R, RTN4RL2, RUVBL1, RUVBL2, RYR2, S100A10, S100A11, SACK1D, SACM1L, SAFB, SAFB2, SAMM50, SAP18, SAR1A, SAR1B, SART1, SATB2, SCAF1, SCAF11, SCAMP1, SCAMP2, SCAMP3, SCAMP4, SCARB1, SCARF2, SCCPDH, SCD, SCFD1, SCGN, SCML2, SCO1, SCO2, SCP2, SCRIB, SDAD1, SDC2, SDCBP, SDHA, SDHB, SEC13, SEC16A, SEC22A, SEC22B, SEC23A, SEC23B, SEC23IP, SEC24A, SEC24B, SEC24C, SEC24D, SEC31A, SEC61A1, SEC61A2, SEC61B, SEC63, SEH1L, SEMA4C, SENP3, SEPTIN9, SERBP1, SERPINB6, SERPINC1, SERPINH1, SF1, SF3A1, SF3A2, SF3A3, SF3B1, SF3B2, SF3B3, SF3B4, SFPQ, SFSWAP, SFT2D1, SFXN1, SH3GLB1, SHISA2, SHMT2, SIN3A, SKIC8, SKP1, SLC12A2, SLC16A1, SLC16A2, SLC19A1, SLC1A3, SLC1A5, SLC20A1, SLC20A2, SLC23A2, SLC25A1, SLC25A10, SLC25A11, SLC25A13, SLC25A15, SLC25A22, SLC25A24, SLC25A3, SLC25A4, SLC25A46, SLC25A5, SLC25A6, SLC26A2, SLC29A1, SLC2A1, SLC30A1, SLC31A1, SLC33A1, SLC35E1, SLC35F2, SLC37A4, SLC38A1, SLC38A2, SLC38A3, SLC39A10, SLC39A14, SLC39A6, SLC39A7, SLC3A2, SLC44A1, SLC44A2, SLC4A1AP, SLC4A7, SLC50A1, SLC5A3, SLC5A6, SLC6A15, SLC75A1, SLC7A1, SLC7A2, SLC7A5, SLC7A6, SLIT2, SLITRK3, SLITRK5, SLK, SLTM, SMAD2, SMARCA5, SMARCAD1, SMARCC1, SMARCD1, SMARCE1, SMC1A, SMC2, SMC3, SMC4, SMCHD1, SMNDC1, SMPD4, SMPDL3B, SMU1, SNAP23, SNAP29, SNAP47, SND1, SNRNP200, SNRNP40, SNRNP70, SNRPA, SNRPA1, SNRPB, SNRPC, SNRPD1, SNRPD2, SNRPD3, SNRPE, SNTB2, SNW1, SNX27, SNX8, SNX9, SOAT1, SON, SORT1, SP1, SPAG5, SPC25, SPCS1, SPCS2, SPECC1L, SPEN, SPMIP4, SPR, SPTAN1, SPTBN1, SPTBN2, SPTLC1, SPTLC2, SQSTM1, SRBD1, SRC, SRCAP, SREK1, SRI, SRP19, SRP68, SRP72, SRPK1, SRPK2, SRPRB, SRRM1, SRRM2, SRRT, SRSF1, SRSF11, SRSF12, SRSF2, SRSF3, SRSF4, SRSF5, SRSF6, SRSF7, SRSF9, SS18, SSBP1, SSR4, SSRP1, SSX2IP, ST13, STAG2, STAM, STAM2, STAT3, STAU1, STIP1, STK10, STK25, STK4, STOML2, STRAP, STRBP, STRN, STT3A, STT3B, STUB1, STX12, STX4, STX5, STX7, STX8, STXBP3, STXBP4, SUGP2, SUGT1, SUMO2, SUN1, SUN2, SUPT16H, SUPT5H, SUPT6H, SURF4, SURF6, SUSD5, SUZ12, SYMPK, SYNCRIP, SYNE2, SYNGR2, SYNJ2BP, SYP, SYPL1, SYTL2, TACC1, TAF10, TAF15, TAF2, TAF8, TAGLN2, TAOK1, TARDBP, TARS1, TASOR, TBC1D10A, TBC1D10B, TBC1D15, TBCB, TBCE, TBK1, TBL2, TBL3, TBP, TCF20, TCF25, TCOF1, TCP1, TDRKH, TECR, TELO2, TENM3, TES, TEX10, TEX264, TFAM, TFAP2B, TFAP4, TFCP2, TFG, TFRC, TG, THBD, THBS1, THOC1, THOC2, THOC3, THOC5, THOC6, THOP1, THRAP3, THUMPD3, TIA1, TIAL1, TIMM17B, TIMM23, TIMM50, TIMP3, TINF2, TIPRL, TJP1, TJP2, TLCD1, TLN1, TM9SF2, TM9SF3, TMA16, TMED10, TMED2, TMED9, TMEM106C, TMEM109, TMEM11, TMEM132E, TMEM181, TMEM192, TMEM201, TMEM209, TMEM214, TMEM230, TMEM33, TMEM38B, TMEM43, TMEM47, TMEM97, TMF1, TMOD3, TMPO, TMX1, TMX2, TMX3, TMX4, TNFRSF10B, TNIK, TNPO1, TNPO3, TOM1, TOMM20, TOMM40, TOP1, TOP2A, TOP2B, TOR1AIP1, TOR1AIP2, TOX4, TP53, TP53BP1, TP53BP2, TPBG, TPD52, TPI1, TPM3, TPM4, TPR, TPT1, TPX2, TRA2A, TRA2B, TRABD, TRAF4, TRAF7, TRANK1, TRAP1, TRIM25, TRIM26, TRIM28, TRIP12, TRIP6, TRMT10C, TRMT1L, TSG101, TSLIG3A, TSLIG3B, TSNAX, TSPAN33, TSPAN6, TSPO, TSPYL1, TTC1, TTC27, TTC3, TTF2, TTYH3, TUBA1A, TUBA1B, TUBA1C, TUBB, TUBB2A, TUBB4B, TUFM, TXLNA, TXN, TXNDC12, TXNDC5, TXNL4A, TYW1, TYW3, U2AF2, U2SURP, UBA1, UBA6, UBAP2, UBAP2L, UBE2D3, UBE2G2, UBE2I, UBE2J1, UBE2L3, UBE2M, UBL5, UBQLN1, UBQLN4, UBTD2, UBTF, UBXN4, UCHL1, UCHL3, UFL1, UFSP2, UHRF1, ULBP2, ULBP3, UNC45A, UNC5B, UNC93B1, UPF1, UPF3B, UQCRC1, UQCRC2, UQCRFS1, URB1, URB2, USF1, USP10, USP12, USP15, USP16, USP30, USP33, USP36, USP48, USP5, USP6NL, USP9X, UTP14A, UTP20, UTP3, UTP6, UTRN, VAMP3, VAMP7, VANGL2, VAPA, VAPB, VAT1, VBP1, VCAN, VCL, VCP, VDAC1, VDAC2, VDAC3, VEZF1, VEZT, VIM, VKORC1, VMP1, VPS18, VPS29, VPS35, VPS37B, VPS37C, VRK1, VRK2, VTA1, VTN, WARS1, WASF2, WBP2, WDR11, WDR12, WDR18, WDR26, WDR3, WDR36, WDR43, WDR6, WDR75, WDR77, WDR91, WFS1, WIZ, WTAP, WWP1, XAB2, XIAP, XPO1, XPO5, XPO7, XRCC1, XRCC5, XRCC6, XRN2, YAP1, YBX1, YES1, YIF1A, YIPF4, YIPF5, YOD1, YTHDC1, YTHDC2, YTHDF1, YTHDF2, YTHDF3, YWHAB, YWHAE, YWHAG, YWHAH, YWHAQ, YWHAZ, YY1, ZBTB33, ZC3H11A, ZC3H13, ZC3H14, ZC3H4, ZC3H7A, ZC3H7B, ZC3HAV1, ZC3HAV1L, ZC3HC1, ZCCHC8, ZDHHC13, ZDHHC5, ZFPL1, ZFR, ZFYVE16, ZFYVE26, ZFYVE27, ZMPSTE24, ZMYM3, ZMYM4, ZMYND8, ZNF207, ZNF280C, ZNF281, ZNF326, ZNF346, ZNF384, ZNF512, ZNF592, ZNF628, ZNF638, ZNF658, ZNRD2, ZW10, ZYX

Column: pnas.2009206117.sd01.xlsx-TF_R1_R2_1007-Unnamed_1
Genes (969): AAAS, AARS1, ABCD3, ABCE1, ABCF2, ABI1, ACACA, ACAT1, ACBD3, ACIN1, ACLY, ACP1, ACSL3, ACTB, ACTN4, ACTR3, ADAM10, ADAR, ADD1, ADSS2, AGK, AHCY, AHCYL1, AHNAK, AIFM1, AIMP2, AK2, AKAP1, AKAP12, AKAP8, AKAP8L, ALDH18A1, ALDOA, ALYREF, AMOT, ANP32A, ANTXR1, ANXA11, ANXA2, ANXA6, ANXA7, AP1G1, AP2B1, AP2M1, API5, APLP2, APOBEC3C, APRT, ARF4, ARF6, ARFGAP1, ARL1, ASH2L, ASNS, ATAD1, ATAD3A, ATAD3B, ATL2, ATL3, ATP1A1, ATP1B1, ATP1B3, ATP2A2, ATP2B1, ATP5F1A, ATP5F1B, ATP6V0A1, ATP6V0D1, ATP6V1A, ATP6V1B2, ATP6V1G1, ATP6V1H, ATXN2L, BAG2, BAG4, BAG5, BAZ1B, BCAM, BCAP31, BCAS2, BCLAF1, BMS1, BOP1, BRAT1, BRIX1, BSG, BTN2A1, BUB3, C1QBP, C1orf35, C8orf33, CACYBP, CADM1, CADM4, CALR, CAND1, CANX, CAP1, CAPRIN1, CAPZA1, CAPZB, CARM1, CBX5, CCAR1, CCDC124, CCDC47, CCDC86, CCT2, CCT3, CCT4, CCT5, CCT6A, CCT7, CCT8, CD151, CD276, CD44, CD47, CD55, CD58, CD81, CD9, CD99L2, CDC37, CDC42, CDC50A, CDC5L, CDH2, CDK5RAP3, CELF1, CFL1, CHAF1A, CHCHD3, CHD4, CHERP, CHORDC1, CIRBP, CISD2, CKB, CLCC1, CLPB, CLTA, CLTB, CLTC, CNBP, CNN2, CNN3, CNNM3, CNNM4, CNOT3, CNP, CNTN1, COIL, COL18A1, COMT, COPA, COPB1, COPE, COPS2, CORO1C, COXFA4, CPM, CPNE3, CPOX, CPSF6, CPSF7, CRKL, CS, CSDE1, CSE1L, CSNK2A1, CSNK2A2, CSNK2B, CSTF3, CTBP2, CTDSPL2, CTNNA1, CTNNB1, CTNND1, CTPS1, CTTN, CUL4B, CXADR, CYB5B, CYB5R3, CYCS, CYP51A1, DAG1, DAZAP1, DBN1, DBNL, DCTN2, DCTN4, DDRGK1, DDX1, DDX17, DDX18, DDX21, DDX24, DDX39A, DDX39B, DDX3X, DDX42, DDX46, DDX5, DDX52, DDX6, DHX15, DHX36, DHX9, DKC1, DLD, DLG1, DNAJA1, DNAJA2, DNAJC11, DNTTIP2, DRG1, DSC2, DSC3, DSG2, DSP, DSTN, DTNA, ECE1, ECHS1, EDC3, EDC4, EEF1A1, EEF1B2, EEF1D, EEF1G, EEF2, EFNB1, EFTUD2, EGFR, EIF2A, EIF2AK2, EIF2S1, EIF2S3, EIF3A, EIF3D, EIF3E, EIF3G, EIF3H, EIF3I, EIF3J, EIF3K, EIF3L, EIF3M, EIF4A1, EIF4A3, EIF4B, EIF4G1, EIF4H, EIF5, EIF5A, ELAVL1, ELMOD2, EMB, EMD, ENO1, ENPP1, EPB41, EPB41L2, EPB41L3, EPB41L5, EPHA2, EPHA7, EPHB2, EPRS1, ERH, ESYT1, ETF1, ETFA, EWSR1, EXD2, EXOSC3, EZR, F11R, F2, F5, FADS2, FAF2, FAM120A, FASN, FBL, FBLN1, FDFT1, FERMT2, FHL1, FIP1L1, FKBP10, FKBP4, FKBP8, FLNA, FLRT3, FMR1, FTSJ1, FTSJ3, FUBP1, FUBP3, FUS, FXR1, FXR2, G3BP1, G3BP2, GANAB, GAPDH, GART, GDI2, GEMIN5, GIGYF2, GLRX3, GNA11, GNAI2, GNAI3, GNAQ, GNAS, GNB1, GNB2, GNL2, GNL3, GOLGA5, GOT2, GPATCH4, GPC3, GPC4, GPC6, GPD2, GRB2, GSPT1, GTF2I, GTPBP4, H1-3, H1-4, H1-5, H2AC20, H2AX, H2BC26, HADHA, HBS1L, HCCS, HCFC1, HDAC1, HDAC2, HDLBP, HEATR1, HGS, HMOX2, HNRNPA0, HNRNPA1, HNRNPA2B1, HNRNPA3, HNRNPAB, HNRNPC, HNRNPF, HNRNPH1, HNRNPH2, HNRNPH3, HNRNPL, HNRNPM, HNRNPU, HNRNPUL1, HNRNPUL2, HPRT1, HSD17B10, HSD17B11, HSD17B12, HSDL1, HSP90AA1, HSP90AB1, HSP90B1, HSPA4, HSPA4L, HSPA5, HSPA8, HSPA9, HSPD1, HSPH1, HTATSF1, IARS1, IGF1R, IGF2BP1, IGF2BP3, IGSF8, IK, ILF2, ILF3, IMMT, IMPDH2, INA, INSR, IPO4, IPO5, IPO7, IPO9, IQGAP1, IRS4, ITGA2, ITGA5, ITGA6, ITGAV, ITGB1, JAM3, JUP, KCTD12, KHDRBS1, KHSRP, KLC1, KLRG2, KPNA1, KPNA2, KPNA3, KPNA4, KPNB1, KRI1, KTN1, LAMB1, LAMP2, LAMTOR1, LAMTOR2, LARP1, LARP4, LARP4B, LARP7, LAS1L, LASP1, LBR, LDHA, LDHB, LGALS3, LIMA1, LIN28B, LMAN2, LMNA, LMNB1, LMNB2, LPCAT1, LRCH2, LRPPRC, LRRC1, LRRC4B, LRRC59, LRRFIP1, LSM12, LSR, LUC7L2, LUC7L3, LYAR, LYN, MACROH2A1, MAP4, MAPRE1, MAPRE2, MARCKS, MATR3, MAVS, MCAM, MCCC1, MCM3, MCTS1, MDC1, MDH2, METAP1, MFGE8, MGST3, MICU1, MKI67, MMP15, MOXD1, MPRIP, MPZL1, MSI1, MSI2, MT-CO2, MTA2, MTARC1, MTCH1, MTCH2, MTDH, MTX1, MYADM, MYBBP1A, MYH10, MYH9, MYL6, MYO1B, MYO1C, NAA40, NAP1L1, NAPA, NASP, NAT10, NCBP1, NCOA5, NCSTN, NEFL, NEFM, NHP2, NIP7, NKRF, NOL11, NOL8, NOL9, NONO, NOP2, NOP56, NOP58, NOTCH2, NPM1, NPTN, NRP1, NSDHL, NSUN2, NUCLEOLIN, NUDC, NUDT21, NUMA1, NUP107, NUP133, NUP153, NUP155, NUP160, NUP205, NUP214, NUP50, NUP62, NUP85, NUP93, NUP98, NVL, NXF1, OAT, OCIAD1, OCLN, OSBP, OSBPL8, OSBPL9, OTUB1, P4HB, PABPC1, PABPC4, PACSIN2, PAICS, PAIP1, PALS1, PARP1, PC, PCBP1, PCCA, PCDH7, PCDH9, PCMT1, PCNA, PDCD5, PDCD6, PDCD6IP, PDHA1, PDHB, PDIA3, PDIA4, PDIA6, PDLIM1, PDLIM5, PEF1, PFN1, PGAM5, PGD, PGRMC1, PGRMC2, PHB1, PHB2, PHF6, PHGDH, PIP5K1A, PKM, PLAA, PLRG1, PLS3, PLXNB2, PMPCB, PNN, PODXL, POLR2A, POLR2B, POP1, POR, PPA1, PPA2, PPIA, PPIB, PPIL4, PPP1CA, PPP1R12A, PPP1R9B, PPP2R1A, PRDX1, PRDX2, PRDX3, PRDX4, PRDX6, PREB, PRKAR2A, PRKDC, PRMT1, PRMT3, PRNP, PROCR, PRP4K, PRPF19, PRPF38B, PRPF40A, PRPF8, PRPS1, PSIP1, PSMA4, PSMC1, PSMC2, PSMD2, PSME1, PSME2, PSME3, PSPC1, PTBP1, PTGES3, PTGFRN, PTK7, PTPN1, PTPN11, PTPRF, PTPRG, PTPRK, PTRH2, PUF60, PUM1, PVR, RAB13, RAB14, RAB18, RAB1A, RAB1B, RAB2A, RAB35, RAB5B, RAB5C, RAB6A, RAB7A, RABL3, RAD21, RALA, RALY, RAN, RANBP2, RANGAP1, RARS1, RBBP7, RBFOX2, RBM10, RBM17, RBM22, RBM25, RBM27, RBM28, RBM3, RBM4, RBMX, RCC1, RCC2, RECQL, RFC2, RFX1, RHBDD2, RHOA, RIF1, RINT1, RNH1, RP2, RPA1, RPA2, RPF2, RPL10, RPL10A, RPL11, RPL12, RPL13, RPL13A, RPL14, RPL15, RPL18, RPL18A, RPL21, RPL22, RPL23, RPL23A, RPL24, RPL26, RPL27A, RPL3, RPL30, RPL32, RPL34, RPL36A, RPL4, RPL5, RPL6, RPL7, RPL7A, RPL8, RPL9, RPLP0, RPN1, RPN2, RPRD1A, RPS10, RPS11, RPS12, RPS15, RPS16, RPS18, RPS19, RPS2, RPS23, RPS25, RPS27, RPS27A, RPS3A, RPS4X, RPS5, RPS6, RPS7, RPS8, RPS9, RPSA, RRAGC, RRAS2, RRBP1, RRM1, RRP1B, RRP7A, RRS1, RSL1D1, RTN4, RTN4RL2, RUVBL1, RUVBL2, SACM1L, SAFB, SAFB2, SAP18, SART1, SCAF11, SCAMP3, SCAMP4, SCARB1, SCFD1, SCRIB, SDCBP, SDHA, SEC13, SEC22B, SEC23A, SEC23IP, SEC24C, SEC31A, SEC61A1, SEC63, SERBP1, SF1, SF3A1, SF3A3, SF3B1, SF3B2, SF3B3, SF3B4, SFPQ, SFXN1, SHISA2, SHMT2, SLC12A2, SLC16A1, SLC1A5, SLC25A11, SLC25A13, SLC25A5, SLC29A1, SLC38A2, SLC39A10, SLC39A14, SLC39A6, SLC3A2, SLC4A7, SLC5A6, SLC7A1, SLC7A5, SLIT2, SLITRK5, SMARCA5, SMARCC1, SMPDL3B, SNAP23, SNAP29, SND1, SNRNP200, SNRNP40, SNRNP70, SNRPA, SNRPB, SNRPD2, SNRPE, SNTB2, SNW1, SNX27, SNX9, SON, SPCS2, SPTBN1, SPTLC1, SPTLC2, SRI, SRP68, SRPK1, SRPRB, SRRM1, SRRM2, SRRT, SRSF1, SRSF3, SRSF5, SRSF7, SRSF9, SSRP1, ST13, STAG2, STAU1, STIP1, STRAP, STRBP, STRN, STX12, STX5, STX7, STXBP3, SUGP2, SUGT1, SUPT16H, SUPT5H, SUSD5, SYNGR2, SYNJ2BP, TAF15, TAGLN2, TARDBP, TARS1, TASOR, TBCB, TBL2, TBL3, TCP1, TECR, TES, TEX10, TEX264, TFCP2, TFG, TFRC, THOC2, THOC6, THRAP3, TIA1, TIAL1, TIMM50, TJP1, TJP2, TLN1, TMEM209, TMEM33, TMEM43, TMOD3, TMPO, TMX1, TNFRSF10B, TNPO1, TOMM40, TOP1, TOP2A, TOP2B, TOR1AIP1, TP53, TPBG, TPM3, TPX2, TRA2A, TRA2B, TRAP1, TRIM25, TRIM28, TRIP12, TRIP6, TRMT1L, TSG101, TSLIG3A, TSLIG3B, TSPAN6, TTC1, TUBB, TUBB4B, TUFM, TXN, TXNL4A, U2AF2, U2SURP, UBA1, UBAP2L, UBE2M, UBTF, UBXN4, UFL1, UHRF1, ULBP2, ULBP3, UNC5B, UPF1, UPF3B, UQCRC1, USP10, USP15, VAMP7, VAPB, VCAN, VCP, VDAC1, VDAC2, VDAC3, VIM, VTA1, WASF2, WDR36, WDR43, WDR6, WDR75, WTAP, XPO1, XPO5, XRCC5, XRCC6, XRN2, YBX1, YES1, YWHAB, YWHAE, YWHAG, YWHAH, YWHAQ, YWHAZ, ZC3H14, ZC3HAV1, ZC3HAV1L, ZCCHC8, ZFPL1, ZFR, ZMPSTE24, ZMYM3, ZNF207, ZNF280C, ZNF326, ZNF512, ZW10, ZYX
